Paper: PMC9682715
Source: Rummagene, which extracts columns of genes from supplementary tables. Genes are given as human symbols even where the study used another organism, and not in the table's order.

Column: 13293_2022_477_MOESM3_ESM.xlsx-tf_activity_results-TF
Caption: All bioinformatics and statistical analysis were performed using R software v.3.6.3 [**2**]  Additional file 3: Table S3. VIPER results for each TF evaluated. It includes the adjusted p-value, the NES, the size of the regulons and their functional annotation (From Gene Ontology Biological Processes)
Genes (217): ADNP, AHR, AR, ARID2, ARNT, ASCL1, ATF3, ATF7, BACH1, BACH2, BATF, BCL11A, BCL6, BHLHE40, BRF2, CBX2, CEBPA, CEBPB, CEBPG, CEBPZ, CLOCK, CREB1, CREM, CTCF, CTCFL, CUX1, CXXC4, DEAF1, DNMT1, DUX4, E2F1, E2F4, E2F6, E2F7, EBF1, EGR1, ELF1, ELF3, ELK1, ESR1, ESRRA, ETS1, ETS2, ETV1, ETV6, FOS, FOXA1, FOXJ2, FOXK1, FOXK2, FOXM1, FOXO1, FOXO3, FOXP1, FOXP2, GABPA, GATA2, GATA3, GATA6, GFI1B, GLI1, GLYR1, GRHL2, GTF2B, HBP1, HES1, HIF1A, HMBOX1, HMGN3, HNF1B, HNF4A, HNF4G, HOXB13, HOXB7, IKZF1, IRF1, IRF2, IRF3, IRF4, JUN, JUNB, KLF1, KLF13, KLF5, KLF6, KLF9, KMT2B, LYL1, MAF, MAFB, MAFF, MAFG, MAFK, MAX, MAZ, MBD1, MBD2, MBD3, MBD4, MEF2A, MEF2B, MEF2C, MEIS1, MEIS2, MITF, MNT, MXI1, MYB, MYBL2, MYC, MYNN, MYOD1, NANOG, NEUROD1, NFATC1, NFE2, NFE2L1, NFIC, NFKB1, NFYB, NME2, NR1I2, NR2C2, NR2F1, NR2F6, NR4A1, NR5A2, NRF1, ONECUT1, PAX5, PBX2, PBX3, PCGF2, PDX1, PKNOX1, POU2F1, POU4F2, POU5F1, PPARA, PPARD, PPARG, PRDM1, PRDM14, PROX1, RARA, RARB, RARG, RBPJ, RELA, RFX1, RUNX2, SATB1, SETDB1, SIX2, SIX5, SMAD3, SMAD4, SNAI2, SNAPC4, SOX11, SOX13, SOX6, SP1, SP3, SP4, SPI1, SPIB, STAT1, STAT2, STAT3, TBP, TBX21, TCF12, TCF4, TCF7, TEAD1, TEAD2, TEAD4, TERF1, TERF2, TFAP2A, TFAP4, THAP1, THAP11, TP53, TP73, TWIST2, USF1, USF2, WT1, YBX1, YY1, ZBTB7A, ZC3H8, ZEB2, ZFX, ZHX1, ZHX2, ZKSCAN1, ZNF143, ZNF165, ZNF175, ZNF197, ZNF207, ZNF263, ZNF318, ZNF384, ZNF584, ZNF589, ZNF639, ZNF644, ZNF740, ZNF750, ZNF766, ZNF83, ZNF92, ZZZ3

Column: 13293_2022_477_MOESM1_ESM.xlsx-SubstantiaNigra-Unnamed_0
Caption: Additional file **1**  Additional file 1: Table S1. Results for all significant genes from all meta-analyses. It includes the adjusted p-value, the LFC and its 95% confidence interval (CI), and the standard error (SE) of the LFC
Genes (228): ABCB1, ACADS, ACOT7, ACTR10, ACTR3B, ADAM23, AK5, AKAP11, ALDH1A1, ALG6, AMPH, ANP32B, ANXA2, APOBEC3C, APOC2, APOL1, APOO, ARF3, ARMCX2, ARMCX5, ARPC1B, ATAD3A, ATP5F1B, ATP5MF-PTCD1, ATP6AP1, ATP6V0D1, ATP6V1B2, ATP6V1E1, ATP6V1G2, ATP8A2, ATXN10, B3GALNT1, B4GALT6, BEX1, BEX3, BEX4, C10orf88, C9orf72, CA5A, CACNA1A, CADPS, CALHM2, CERK, CFAP263, CFB, CHCHD2, CHGB, CLASRP, CLIC1, CLTC, CSPG4, CSTF3, CYBA, DCLK1, DCTN3, DCTN6, DLAT, DNAJC1, DYNC1I1, DYNC1LI1, DYNLL1, EEF1E1, ELOVL6, ENG, ENPP2, ERC2, F8A1, FAM107A, FBXO16, FDX1, FERRY3, FHOD3, GABARAPL2, GBP6, GLRB, GOT1, GOT2, GPR4, GPRASP1, GPRASP3, GRSF1, GTF2H4, HBD, HDHD2, HLA-E, HPRT1, HSPA8, HSPG2, HYAL2, ID3, IFITM2, IFITM3, IGFBP7, INPPL1, ITGA5, JPT1, KANK2, KCNT1, KCTD12, KIF2A, KIFAP3, KLHL26, KLK4, LAMA5, LAPTM4B, LCMT1, LIMS2, LRPPRC, LRRC32, LRRC49, MAN2A2, MAP1LC3B, MAP2K4, MDH1, MEAF6, MEGF6, MIA3, MICALL2, MINDY3, MORF4L1, MRPL15, MT1E, MT1M, MT2A, MTMR4, MTX2, MYO5A, NARS2, NDFIP1, NDN, NECAP1, NELL2, NIPSNAP3B, NME1, NME4, NSG1, NUP93, NUPR1, OCRL, OGFOD1, OPA1, OPLAH, OPTN, OXCT1, PACSIN3, PCMT1, PDGFRB, PEX11B, PFN2, PGAM1, PGAP4, PI4KA, PNMT, POLR1E, PPP2CA, PPP3CB, PRPS1, PSMB5, PSMB7, PTGDR2, PTP4A3, PTPN5, PTS, PXK, RAB13, RAD17, RALGDS, RAN, RBKS, RBM38, RCAN2, REEP1, REEP5, RFK, RNFT2, RPL27A, RRAGA, RTL8C, SCG2, SCG3, SCG5, SH2B2, SHROOM2, SLC25A14, SLC25A3, SLC38A6, SMIM8, SMPX, SNAP91, SNX16, SOD1, SPA17, SPATA2L, SPINT2, STARD3, STAT4, STOM, TAGLN3, TARP, TBC1D30, TERF2IP, THAP10, TIMM10B, TIMM8B, TMEM35A, TMSB10, TMX2, TOMM70, TRIOBP, TSPYL5, TTC1, TUBA1B, TUBA3C, TUBB4B, UBB, UBXN8, UCHL1, UQCRFS1, VAV3, VDAC2, VDAC3, VPS41, VSNL1, WASF3, YWHAG, ZNF296, ZNF667, ZRSR2

Column: 13293_2022_477_MOESM1_ESM.xlsx-All_regions-Unnamed_0
Genes (14): ATP5MF-PTCD1, BZW1, GPR4, IL15RA, ITGA5, LAMA5, MAP3K6, MEGF6, OPTN, PNMT, PRDM12, RASIP1, TMX2, UBA6
